Gene lists read by software from the paper's tables and supplementary files (Rummagene). Names were converted to human gene symbols, whatever the organism studied; row order is not kept.

Genes (6): B3GAT1, CD44, CTLA4, ENTPD1, ICOS, IL7R
Column: fimmu-08-01130.nxml--Marker
Caption: Expression of the adhesion molecule CD**4**  Summary of differentially regulated marker expressionCTLA-4PD-1ICOSCD44HLA-DRCD127CD39CD57

Paper: PMC5601005
